Paper: PMC8993808
Source: Rummagene, which extracts columns of genes from supplementary tables. Genes are given as human symbols even where the study used another organism, and not in the table's order.

Column: 41598_2022_9998_MOESM4_ESM.xlsx-Sheet1-Unnamed_7
Caption: and CIDEC, and another included IRS1 with corresponding miRNAs (Fig. 2 and Supplementary Table **S8**)  Supplementary Information 4
Genes (67): SCN4B, MAP1A, SSX2IP, HES1, BEX2, FKBP5, EFEMP1, UNC50, CRLF3, EVL, HOXA4, PCLAF, REPS2, IMPA2, B3GALT2, SYNCRIP, TTI2, MT3, ERCC6L, RASL11B, DDIT4, IRS1, POLH, FPGT, S100G, HACL1, DYNC1H1, ATP6V0D2, PIGB, FAM171B, MAGEF1, ZIC2, PIGO, ABAT, CLDN12, CIDEC, KLHL23, AHNAK, U2SURP, CHCHD7, CCNE2, PDE8B, CCL16, CYP1A1, EXOC1, OAT, NCF1, SHCBP1, DGAT2, ROCK2, PLIN5, SEPHS2, CRAT, THRSP, S100A14, PER2, ATG4A, BANK1, SLC16A6, FABP4, ANGPTL4, ICA1, ACVR1, NCOA7, NMT2, USP15, COL21A1

Column: 41598_2022_9998_MOESM1_ESM.docx-4-Gene
Caption: The description of DEMs and mRNA was visualized using a volcano plot (Supplementary Fig. **S1**)  Supplementary Information 1
Genes (14): IRS1, CSNK1A1, THRSP, DGAT2, GAPDH, ATG4A, ROCK2, FABP4, CCNE2, CIDEC, ANGPTL4, PLIN5, ABAT, HES1

Column: 41598_2022_9998_MOESM5_ESM.xlsx-Sheet1-Unnamed_1; 41598_2022_9998_MOESM5_ESM.xlsx-Sheet1-Unnamed_17
Caption: increased abundances in steers, but the transcripts of 12 genes were down-regulated (Supplementary Table **S9**)  Supplementary Information 5
Genes (26): FAM171B, THRSP, PIGO, CSNK1A1, USP15, NCOA7, DDIT4, DGAT2, MAP1A, SHCBP1, SCN4B, FABP4, ABAT, IRS1, ACVR1, BANK1, S100A14, ROCK2, ATG4A, DYNC1H1, CCNE2, FPGT, HES1, CIDEC, ANGPTL4, PLIN5

Column: 41598_2022_9998_MOESM3_ESM.xlsx-Sheet1-Unnamed_4
Caption: 2.0 and P ≤ 0.05 between bulls and steers, respectively (Supplementary Tables S6 and **S7**)  Supplementary Information 3
Genes (67): B3GALT2, PDE8B, THRSP, PCLAF, PIGO, SLC16A6, FABP4, COL21A1, NMT2, RASL11B, ANGPTL4, KLHL23, DGAT2, ICA1, FPGT, MAP1A, HACL1, S100A14, EFEMP1, EVL, CRAT, S100G, U2SURP, PLIN5, ATP6V0D2, ACVR1, ATG4A, OAT, FKBP5, CYP1A1, MT3, CHCHD7, ERCC6L, PER2, SSX2IP, NCF1, HES1, UNC50, BANK1, IMPA2, ZIC2, USP15, SHCBP1, IRS1, ROCK2, CLDN12, EXOC1, POLH, CCNE2, NCOA7, PIGB, SEPHS2, TTI2, SYNCRIP, HOXA4, SCN4B, CRLF3, ABAT, DYNC1H1, CCL16, MAGEF1, FAM171B, REPS2, SIRT3, DDIT4, CIDEC, BEX2
